Paper: PMC13557085
Gene lists read by software from the paper's tables and supplementary files (Rummagene). Names were converted to human gene symbols, whatever the organism studied; row order is not kept.

Column: v1.xml-Table_1-Gene
Genes (5): TACSTD2, ITGB4, VIM, POU2F1, KIT
